Paper: PMC6580801
Source: Rummagene, which extracts columns of genes from supplementary tables. Genes are given as human symbols even where the study used another organism, and not in the table's order.

Column: IJT-11-141.nxml--Keratin
Caption: different keratin proteins.[5] Each type of keratin has a various number of natural variants [**Table 1**]  Human hair keratinsKRT31KRT32KRT33AKRT33BKRT34KRT35KRT36KRT37KRT38KRT39KRT40KRT81KRT82KRT83KRT84KRT85KRT86
Genes (14): KRT82, KRT85, KRT31, KRT39, KRT86, KRT38, KRT36, KRT32, KRT83, KRT37, KRT84, KRT34, KRT81, KRT40

Column: IJT-11-141.nxml--Gene
Genes (17): KRT85, KRT86, KRT36, KRT40, KRT37, KRT34, KRT31, KRT33B, KRT83, KRT38, KRT35, KRT81, KRT82, KRT33A, KRT32, KRT84, KRT39
